Paper: PMC12394628
Source: Rummagene, which extracts columns of genes from supplementary tables. Genes are given as human symbols even where the study used another organism, and not in the table's order.

Column: 41598_2025_16948_MOESM2_ESM.xlsx-Supplementary_Table5-Supplementary_Table_5_The_GS_values_as_well_as_corresponding_p_values_of_322_genes_associated_with_Cluster-B_in_the_black_module
Genes (313): ABCA1 ABHD5 ACSL1 ACTR3 ADAM17 ADGRE3 ADH4 ADI1 AGTPBP1 ALCAM ALPP ANKRD44 ANP32A ANTXR2 ANXA3 ARFGEF1 ARPC5 ARRDC4 ATG3 ATOSA ATP11B ATP6V1A ATXN1 B3GNT5 B4GALT5 BCL2A1 BCLAF3 BEST1 BLOC1S6 C1D C1GALT1 C3orf62 C6orf62 CAMK1 CAMK1G CARD16 CARS2 CAT CBL CCBE1 CCDC126 CCNG2 CCP110 CCPG1 CD55 CD58 CDK19 CDK5R1 CDKN1B CHD1 CHIC2 CHSY1 CLEC7A CLK4 CLTC CMKLR2 CNBP CNEP1R1 CNGB1 CNIH4 COG3 CPD CPPED1 CTBS CTNNB1 CTR9 CYB5R4 CYRIB DAPP1 DCP2 DCTN4 DENND10 DGAT2 DMC1 DOCK5 DOP1B DPYD DUSP11 DYNC1LI1 EAF1 EAPP EDEM3 EEIG2 EIF2AK4 ELL ELOVL5 ERGIC2 EVI2B EXO5 EXOC8 EZR F2RL1 FAM120A FAM174A FAM174C FAM8A1 FAR1 FBXO30 FBXO38 FCGR3B FCHO2 FGFR1OP2 FHIP2A FLI1 FPR2 FRY GABARAPL2 GALNT3 GCLM GET1 GGH GNA13 GNB4 GPAT3 GPBP1L1 GPCPD1 GPR160 GRAMD1C H2BC9 HACD4 HAL HDAC4 HEBP2 HECA HECW2 HERPUD2 HHEX HIF1A HK2 HLA-G HMGB2 HNRNPLL HPSE HSD17B11 HSDL2 HSPA4 HYCC2 IFRD1 IKBIP IL10 IL1RAP IQGAP1 ITGAM ITM2B KATNBL1 KBTBD7 KCTD12 KDM3A KLHL2 KPNA2 LCOR LEP LGALS1 LMO2 LMOD3 LRP10 LY75 LYPLA1 LYST MAK MAN1A1 MANSC1 MAP3K2 MBD4 MBOAT7 MEGF9 MFF MFSD11 MINDY1 MOSPD2 MTMR6 MTPN MYO3B NAA50 NAB1 NDEL1 NEDD9 NFIL3 NLRP8 NPL NSUN7 NT5C2 OGFRL1 ORAI1 OSBPL11 OSGIN2 PAPSS1 PARP9 PCDHB9 PCNX1 PIGX PIK3AP1 PIK3CA PIK3CG PJA2 PKN2 PLAGL1 PLIN5 PLXDC2 POC1B PPP1R12A PPP1R15B PPP2R3C PPP3CA PRCP PRKAR1A PRKDC PRRG4 PSG9 PTBP3 PTGS2 PTPN12 PYGL RAB33B RAB6A RAB8B RAD21 RAMAC RAP2C RAX2 RB1CC1 RBM47 RBM7 RBMXL1 RESF1 RGCC RGMA RHOB RICTOR RILPL1 RMI1 RNF130 RNF149 RNPC3 RRAGD RRM2B RSRP1 S100A12 SALL3 SAMSN1 SAP30 SEC23A SEC24D SELENOT SEMA3C SENP7 SF3B6 SIPA1L2 SKAP2 SLBP SLC22A4 SLC2A14 SLC35E1 SLC36A4 SLC49A4 SLC5A8 SLC71A1 SLK SMIM14 SMNDC1 SMPDL3A SNX10 SPAST SPCS2 SPOPL SPRYD3 SRPK1 SSTR2 ST6GALNAC3 STK17B STOML2 STX7 STXBP5 SULF2 SYAP1 TANK TASL TBC1D9 TDP2 TGFA TLR1 TLR4 TMEM65 TMSB4X TMT1A TMX4 TNFSF13B TNFSF14 TOPORS TP53INP1 TPST1 TRIB1 TSEN34 TSPAN2 TUBA4A UBA6 UBE2D1 UBE2W USP49 USP8 VPS26A WASHC4 WDR46 WSB1 WSB2 XRN2 YIPF4 YTHDF3 YY1 ZFAND6 ZFP36L1 ZNF354A ZNF652

Column: 41598_2025_16948_MOESM2_ESM.xlsx-Supplementary_Table6-Unnamed_2
Genes (30): ABCA1 ADH4 ANTXR2 ARRDC4 CCNG2 CPD DCTN4 DOP1B EEIG2 FAM174C GGH GNB4 HECW2 HSDL2 KDM3A NPL PJA2 PLXDC2 PRRG4 S100A12 SAP30 SENP7 SLC22A4 SRPK1 ST6GALNAC3 TMX4 TNFSF13B WDR46 WSB1 ZFAND6
